Source: Rummagene, which extracts columns of genes from supplementary tables. Genes are given as human symbols even where the study used another organism, and not in the table's order.

Genes (66): ACTR3B, AFMID, APP, ASPH, ATP5F1C, BPTF, C1orf52, CASK, CD47, CIAO2A, CLK1, CSDE1, CSNK1G3, DHX9, EIF5A, ENAH, ENSA, EPB41L2, FOXM1, FUBP1, GOLIM4, HDGF, HMGN1, HNRNPA2B1, HRAS, IPO9, ITGAE, KIF23, LARP4, LGR5, LRRFIP2, MAST2, MPHOSPH9, MRRF, NCOR2, NID1, NT5DC2, PHPT1, PNISR, PPIF, PPP4C, PRKDC, PRMT1, PRPF39, PRR3, PSAP, RAC1, RPL38, RPS24, SAT1, SEC31A, SFPQ, SLC50A1, SLIT2, SMPD4, SPAG9, SRRM1, SS18, TBC1D23, TEX30, UBA2, UPF3B, UQCRB, WIPI2, YWHAE, ZNF507
Column: pone.0265742.s005.xlsx-Sheet1-Unnamed_2
Caption: 71 events where exon inclusion was significantly changed after DHX38 downregulation (Fig 2B and **S3 Table**)  List of alternatively spliced exons.(XLSX)  Click here for additional data file

Genes (21): APP, DDIT3, DMXL1, EIF4A2, EPB41L2, HMGN1, HNRNPH1, JMJD8, LUC7L3, OGA, OGT, PPIA, PPM1K, RACK1, RBBP7, RPL3, RPL31, RPS14, RPS9, SAT1, SRP9
Column: pone.0265742.s004.xlsx-Sheet1-Unnamed_1
Caption: in splicing efficiency measured as expression of reads over exon-intron junctions (Fig 2A and **S2 Table**)  List of differentially spliced introns.(XLSX)  Click here for additional data file

Genes (26): AKNA, ATF5, BAX, BEST1, CHAC1, CPLX2, DDIT3, DDR2, FUT1, HBA1, HSPA1B, INHBE, NMNAT2, NTS, NUPR1, PCK2, RAI2, RAPGEF3, SCG3, SLC6A9, SLC7A11, STC2, SYP, TNFRSF10D, TP53I3, TRIB3
Column: pone.0265742.s006.xlsx-Sheet1-Table_S4; pone.0265742.s006.xlsx-Sheet1-Unnamed_1
Caption: (Fig 2C). We identified 34 genes whose expression significantly (FDR<0.05) changed more than twice (**S4 Table**)  List of differentially expressed genes.(XLSX)  Click here for additional data file

Paper: PMC8985939
